Source: Rummagene, which extracts columns of genes from supplementary tables. Genes are given as human symbols even where the study used another organism, and not in the table's order.

Genes (5): ATP8A2 HTT MC5R RBMS1 SMIM10L2A
Column: sensors-21-05366.nxml--Abbreviation; sensors-21-05366.nxml--Appliances; sensors-21-05366.nxml--Apps
Caption: after data augmentation. The data construction and augmentation in this paper are shown in **Table 6**  Dataset settingsFANHDLEDIBMC1MC2SCR1SCR2

Paper: PMC8400964
